Paper: PMC11387118
Gene lists read by software from the paper's tables and supplementary files (Rummagene). Names were converted to human gene symbols, whatever the organism studied; row order is not kept.

Column: Supplementary_Data2.pdf-1-Gene_name
Genes (5): LIN9 TOP2A E2F4 BIRC5 CDCA8

Column: Supplementary_Data2.pdf-2-Antibody_name
Genes (18): SENP6 CDCA8 RBBP4 LIN9 SENP8 LIN54 TOP2A ACTB SENP5 E2F4 LIN37 SENP3 LIN52 SUMO1 SENP1 SENP7 BIRC5 SENP2
